Paper: PMC8589483
Source: Rummagene, which extracts columns of genes from supplementary tables. Genes are given as human symbols even where the study used another organism, and not in the table's order.

Column: DM2021-9916881.nxml--mRNA
Caption: the most significant differences were selected, including 20 upregulated DECs and 20 downregulated DECs (**Table 1**)  Crucial differentially expressed genes, circRNA, and mRNA between normal tissue and AAAsGene symbolPTPN22TBXA2RNCF4GPRC5CPPP1CBCRTAPDIAPH2TMEM47HIGD1ATEAD3FBXO32AHRKIAA0226LPPP2R2BRAB37LDB3LGR6CAV2AK4PDGFA
Genes (20): HIGD1A GPRC5C TMEM47 LGR6 CRTAP TEAD3 FBXO32 AHR PPP1CB DIAPH2 RUBCNL NCF4 RAB37 LDB3 PPP2R2B AK4 PDGFA PTPN22 CAV2 TBXA2R

Column: 9916881.f1.docx-0-
Caption: Supplementary Figure 1: box plot of each sample in the four datasets. The blue line in the box represents the median, and circles represent outliers: (A) GSE144431; (B) GSE47472; (C) GSE7084; (D) GSE57691. Supplementary Table 1: common DEGs of different regulation methods in the three datasets. Supplementary Table 2: prediction of partial miRNAs binding to circRNAs. Supplementary Table 3: Gene Ontology term enrichment and genome pathway enrichment analysis for differentially expressed mRNAs of the upregulation group  Click here for additional data file
Genes (47): PRR13 CCNB1IP1 SPN CD58 ANKRD6 LTBP4 TCF7 NUBP2 TSC22D1 UBE2D2 MATR3 CCM2 CLEC2D TIMP2 ZNF667 VPS41 GLB1 TFIP11 ST8SIA4 TPST2 GON7 LILRB2 CDK5RAP2 ARSB GRAP ITGB1BP1 IFIT3 TADA3 ARPP21 LRRC1 ZNF627 RGN CFAP68 NAPEPLD ANTXR1 PPP2R3A PAIP1 DMD FAAP100 STARD8 USP14 CCNYL1 PNRC2 CAMSAP1 MTSS1 QTMAN COQ2
